Paper: PMC8259592
Source: Rummagene, which extracts columns of genes from supplementary tables. Genes are given as human symbols even where the study used another organism, and not in the table's order.

Column: Table_1.doc-1-Gene_symbol
Caption: ACC IDs of all the dis-regulated miRNAs and the corresponding FCs are presented in **Table S1**  Click here for additional data file
Genes (273): CCL8 CXCL11 APOL3 TICAM2 IL19 NCR3 SCG2 XCR1 PTGDR ALOX5 IL1A ADORA3 TNFSF4 PIK3CB PROK2 CCL17 PIK3CD IL17C HRH4 IL20 NTRK2 CCL2 CCR3 IRAK2 TLR3 IL22 IL1B CCR4 TNFRSF4 HNRNPA0 CD40 NFAM1 IL10RB NFKB2 CCR2 ALOX15 NFE2L1 PRKD1 AOX1 TLR6 KIT PXK RPS6KA4 PTAFR RELA TNIP3 CSF1 CSF1R CCR7 FFAR3 TBXA2R TPST1 CHUK NLRP3 IL13 C4B RAC1 CXCR1 IL10 LAT ADGRE2 TLR7 PIK3CA SCUBE1 CHST4 SELE CRH RXRA TLR5 NFRKB C5AR1 TP73 IL18 NOD1 IFI16 RPS6KA5 NOS2 BMP2 GGT5 CRP CRLF2 LY75-CD302 CCR5 SLC11A1 MAPKAPK2 F2R NFATC3 NLRP4 BLNK CYP4F11 CHST2 THEMIS2 GPR68 CCL21 NLRP1 NAIP CEBPB PIK3C2A NLRP2 CCL7 REG3A NDST1 AOAH TSPAN2 IL36A PTGS1 IL1RAP KLKB1 NCF1 MS4A2 LY75 OLR1 PTGS2 CCL16 IL25 HDAC9 ELF3 CCL13 HRH1 PIK3C2G XCL2 IL36R IL23R SYK CCL3L3 MEFV LYZ CAMK4 CCL5 CCL26 SERPINA1 JMJD7-PLA2G4B REL ITGB6 IL5 SP100 CCL24 CYBA TRIL TICAM1 IGFBP4 TLR2 TLR9 CXCR4 IKBKG TLR8 CXCL5 PSTPIP1 MYD88 VNN1 CHI3L1 PRDX5 CCL22 GPER1 SPHK1 IL23A KCNJ10 PRKCZ HDAC5 TLR10 ADORA2A SEMA7A KDM6B CXCR6 PDPN F2RL1 MMP17 IL27 ACKR2 NRROS TNFRSF1A NFATC4 CALCA IDO1 CHST1 CHIA IL24 CCL25 ADGRE5 HMGB1 CXCL6 TNFRSF1B RARRES2 CXCL9 SERPINA3 KLRG1 FOLR2 JAK3 MIF FPR2 NFKBID TGFB1 TUSC2 AKT1 TLR1 MECOM TACR1 IL2RA CXCR3 CAMK1D HCK PIK3CG NFKBIZ ITGB2 PIK3C2B CCR1 AIMP1 DAB2IP LYN APOC3 F11R PLP1 P2RX7 TNFAIP6 BCL6 AZU1 AFAP1L2 IL18RAP TNIP2 CXCR2 C3AR1 PLA2G2D MGLL C4A PRKCQ LIPA SIGLEC1 BMP6 ITGAL RELB SDC1 TNFAIP3 MMP25 HYAL3 CYP26B1 ITCH BDKRB2 IL17D AXL CD180 LGALS9 BMPR1B CNR2 LTB4R ADAM8 PLA2G4C CCL19 S1PR3 ATRN TNIP1 IL17A ADORA1 CCL18 S100A9 SCN9A MEP1B HDAC4 IL34 THBS1 IL6 CCL4L2 CD40LG FFAR2 SELP NOX4 HYAL1 MAP2K3 KNG1 LY86 CYBB NGF PLA2G4B CXCL10

Column: Table_1.doc-2-LYN
Caption: ACC IDs of all the dis-regulated miRNAs and the corresponding FCs are presented in **Table S1**  Click here for additional data file
Genes (176): DGKA LCK BRPF3 SOS1 IGF2 YWHAZ PDPK1 SRF GNAI3 PIK3CG TREML1 THBS1 PRKCG RAP1A GNA15 DGKH POTEM LAT DAGLB PECAM1 PLEK VAV1 TIMP1 RHOB PFN1 TRPC3 GNA14 CLU CX3CL1 VAV3 GAS6 ADRA2C GNAI2 RAPGEF3 GP9 WNT3A ITPR3 GRB2 SERPINF2 PTPN1 PTK2 F8 DGKQ RHOG CSK COL3A1 ACTN1 MMRN1 SPARC TUBA4A GP5 CALM2 ITPR1 VEGFA HGF ENTPD1 CD9 RAC1 PIK3CA SERPINA1 TGFB1 PIK3C2G THPO F2RL2 ARRB2 PIK3C2A TMSB4X FYN ADAMTS13 MGLL FN1 TGFB3 TBXA2R F2R CALM3 SERPINE1 PRKCB RHOA PRKCA VCL GNB1 CD40 ACTN2 EGF LAMP2 TGFB2 IL6 RAPGEF4 TYRO3 FLNA GNA12 TLN1 SRC CFD DGKI HSPA5 BCAR1 PIK3R6 MPL RAC2 DAGLA ABCC4 F8A1 PLSCR1 VWF COL1A1 SHC1 LCP2 PIK3C2B RASGRP1 ADRA2A GP1BB ITGA2B MAPK14 ENTPD2 VAV2 PRKCD TRPC7 DGKK RASGRP2 PIK3CB GNG2 PLG DGKG CALU GNA13 PIK3CD FGB KNG1 CRK GNAQ PRKCQ PLA2G4A PRKCZ APOA1 FCER1G AXL LEFTY2 RAP2B VEGFB PIK3R5 PIK3R1 RAF1 DGKB SYK GNA11 PRKCH CD40LG ACTN4 ITPR2 GNAT3 PPIA CALM1 AKT1 ITGB3 CAP1 MAPK1 PDGFB SCG3 PLCG2 F2RL3 PSAP ARRB1 F5 P2RY1 VEGFC WDR1 CD63 IGF1 SELP SERPING1 P2RY12 BLOC1S3 ADRA2B APBB1IP CFL1

Column: Table_1.doc-3-Gene_symbol
Caption: ACC IDs of all the dis-regulated miRNAs and the corresponding FCs are presented in **Table S1**  Click here for additional data file
Genes (375): CAPZA1 PLAUR MAFF BSG WAS CALM1 EHD3 ATP2B4 RHOB SHH PDE5A KIF4B PTGIR GNA13 KIF2C TUBA4A ITGA5 ATP2A1 KCNMA1 PRKCA PTPN6 VAV2 MPL SLC8A2 ATP2B1 CAP1 KIF3C SCUBE1 RHOA CD48 RCOR1 SYK CRK CYP4F11 ENTPD1 ITGB3 SIN3A BLOC1S3 CAV1 MAG DGKB LNPK AKT1 KLKB1 SELP HRAS VCL BCAR1 AKAP10 PRKG2 ADORA2A TIMP1 GRB2 KLC1 PDGFB PECAM1 CARMIL1 CD47 ANO6 ACTB KNG1 KRAS CSK F3 AP3B1 SERPINA1 NFE2 GNG2 TREM1 KIF26A VAV1 HDAC1 IRF1 PDE9A F7 SERPINE1 RAB27A TMSB4X PRKACB KCNMB2 TGFB1 HMG20B CEACAM1 GATA5 ARRB1 TSPAN32 PIK3R6 PDE1A WDR1 TRPC3 HPS1 PDE1B PLCG2 KIF2A PRKCB VKORC1 ITGA3 SCG3 KIFAP3 FBLN5 GNA14 PRKG1 RACGAP1 COL1A1 NOS2 GATA2 PIK3R5 BRPF3 VEGFB SELPLG GGCX PDPK1 TEK RAPGEF4 MPIG6B GATA3 FGB RASGRP1 ACTN4 ITGB2 GATA6 IGF1 CDK2 HPS5 PIK3CA RAC1 CD9 SERPINA5 CD2 ATP1B2 IFNA8 NBEAL2 DGKG CD44 SHC1 GUCY1A1 SLC7A8 F11 P2RY1 PRCP EGF ATP2A3 ITGAM PRKCH GP5 SLC8A3 TBXA2R KIF3A SIRPA F8 SPARC KLC2 INPP5D KDM1A GNB1 ITGAV CLU CFL1 MYB RAC2 THBD FGR CALM3 POTEM KIF11 ZFPM1 GNAI3 GP1BB LCK PRKCG AK3 PIK3CB STIM1 H3-3B ARRB2 CD59 LYST HNF4A SLC16A3 F2RL2 PLAT CALM2 VWF MGLL ITGAX ACTN1 LAMP2 SH2B3 ATP1B1 OLR1 ITGA6 PRKAR1B KCNMB4 DGKK MMP1 SLC7A5 F2RL1 NOS1 FCER1G FLNA KIF4A ITPR2 ATP2A2 CD177 DOCK9 GUCY1B1 DOCK1 PTPRJ LAT GNA15 PAPSS2 ADRA2C PRTN3 SERPINF2 CAPZB CALU LRP8 PTPN1 ITGA1 DAGLA RBSN IGF2 GRB7 CDK5 PRKAR2A PTK2 GAS6 TGFB2 PLA2G4A EHD2 APOA1 PRKCZ VAV3 GATA4 MAPK1 APBB1IP ITGA10 DGKQ ENPP4 C4BPB GNA12 EFEMP2 PPIL2 MMRN1 YES1 HMCN1 RAD51B FYN GNAI2 IRAG1 LEFTY2 CABLES1 HSPA5 DOCK6 ANGPT4 VEGFC GNA11 AKAP1 SIRPG DGKI CEACAM6 ITGA4 TGFB3 TLN1 TFPI CBX5 LYN SELE SH2B2 ABL1 ADAMTS13 SOS1 SLC7A6 L1CAM CXADR DAGLB PDE3A APOB ORAI1 TP53 JAM3 DOK2 PLAU HPS6 JAM2 KIF15 VPS45 P2RY12 HGF F2R PLEK SLC16A8 ITPR3 RAP1A ATP1B3 GATA1 LCP2 PFN1 SLC16A1 KIF9 ITPK1 RAF1 DGKH SERPING1 SLC8A1 F5 ITGA2B THBS1 KIF5A SLC7A11 SPN TRPC7 PSAP RASGRP2 SH2B1 ESAM CD84 ITPR1 FN1 LMAN1 SLC7A10 CFD RHOG ADRA2A THPO PLCG1 PTPN11 PDE11A ANXA8 F11R NOS3 CEACAM8 SRC KIF23 PPIA ATP2B2 ANGPT2 RAPGEF3 MFN2 GUCY1A2 DGKA PRKCD MAFK CD63 SELL VEGFA ACTN2 MAPK14 CD58 NRAS CDC42 GNAT3 SERPINA10 YWHAZ PIK3CG ITGAL GNAQ PRKCQ ADRA2B EHD1 PRKAR1A CYP4F2 PRKACA MAFG KCNMB1 F13B F2RL3 PRKAR2B PLG ABCC4 IRF2 PIK3R1 GP9 PDE2A IFNB1
